Source: Rummagene, which extracts columns of genes from supplementary tables. Genes are given as human symbols even where the study used another organism, and not in the table's order.

Genes (6): SELL B3GAT1 FAS FASLG CD274 LAMP1
Column: koni-08-08-1593804-s001.docx-1-Vδ2
Caption: Supplemental Material

Paper: PMC6682349
